Paper: PMC11009052
Gene lists read by software from the paper's tables and supplementary files (Rummagene). Names were converted to human gene symbols, whatever the organism studied; row order is not kept.

Column: v319.xml-Table_1-Unnamed_2
Genes (9): LZTS2, LRIG1, TBL2, PLEKHH3, MGAT4A, WDR7, SLC39A13, SMTN, TMEM201
